Source: Rummagene, which extracts columns of genes from supplementary tables. Genes are given as human symbols even where the study used another organism, and not in the table's order.

Genes (32): BMP1, BMP2, BMP3, BMP5, BMP6, FTH1, FTL, FURIN, HAMP, HFE, HJV, HMOX1, HMOX2, IL6, LCN10, LCN12, LCN2, LCN6, PCBP1, PCBP2, PCBP3, PCBP4, SLC11A1, SLC11A2, SLC40A1, SLC46A1, SMAD4, SMAD5, STAT3, TF, TFR2, TFRC
Column: 42003_2021_2161_MOESM10_ESM.xlsx-Feuil1-Unnamed_2
Caption: hypoferremia in response to infection by other pathogens, remained unaffected after infection (Supplementary Data **7**)  Supplementary Data 7

Paper: PMC8149705
